Paper: PMC4314691
Gene lists read by software from the paper's tables and supplementary files (Rummagene). Names were converted to human gene symbols, whatever the organism studied; row order is not kept.

Column: ajmg0164-1470.nxml--Gene
Caption: The Nosology **2**  Syndromes With Pre-and/or Postnatal Phenotypic Features Overlapping OIUnknownGORABANO5NOTCH2ALPLFKBP10PLOD2LRP5
Genes (7): ANO5, GORAB, LRP5, FKBP10, PLOD2, ALPL, NOTCH2
